Paper: PMC9672467
Source: Rummagene, which extracts columns of genes from supplementary tables. Genes are given as human symbols even where the study used another organism, and not in the table's order.

Column: fphar-13-977062.nxml--Target
Caption: tumor studies, which provides a theoretical basis for the treatment of tumors by miRNAs (**Table 1**)  The basic information of miRNA in ferroptosis signaling pathwayTFIREB2FPNPROM2FTH1SLC7A11GPX4ALOX15ALOX12ALOXE3ACSL4FSP1NRF2SLC1A5GOT1ATF4STAT3GCH1TBLR1TXNRD1
Genes (18): ACSL4, ALOX12, ALOX15, ALOXE3, ATF4, FTH1, GCH1, GOT1, GPX4, IREB2, PROM2, SLC1A5, SLC40A1, SLC7A11, STAT3, TBL1XR1, TF, TXNRD1
